Paper: PMC12858245
Source: Rummagene, which extracts columns of genes from supplementary tables. Genes are given as human symbols even where the study used another organism, and not in the table's order.

Column: v1.xml-Table_2-Blood_group_gene; v2.xml-Table_2-Blood_group_gene
Genes (8): GYPA, RHCE, SLC14A1, RHD, CD151, ACKR1, KEL, BCAM
